Gene lists read by software from the paper's tables and supplementary files (Rummagene). Names were converted to human gene symbols, whatever the organism studied; row order is not kept.

Genes (6): CA9 CD2 CD4 CD5 CD6 CD9
Column: ijbsv15p1921.nxml--Wavelet_Decomposition_Layer
Caption: At the low resolutions (layer **1**)  Selection of threshold type and threshold valueCD1CD2CD3CD4CD5CD6CD9CA9

Paper: PMC6743292
